Paper: PMC9032889
Gene lists read by software from the paper's tables and supplementary files (Rummagene). Names were converted to human gene symbols, whatever the organism studied; row order is not kept.

Column: materials-15-02763.nxml--Unnamed_0
Caption: the scientific literature on their composition [14,22,50,51] according to Ghanbari et al. [22]. In **Table 1**  Composition of base SCC [32] (w: Water; SP LR and HR: Superplasticizers; fa: Fly ash; FA: Fine aggregate, CA: Coarse aggregate)DenominationOS1OS2OS3OS4OS5OS6OS7OS8OS9
Genes (6): OS9, MATN3, FRZB, CTDSP2, ASPN, GDF5
